Paper: PMC4643087
Gene lists read by software from the paper's tables and supplementary files (Rummagene). Names were converted to human gene symbols, whatever the organism studied; row order is not kept.

Column: jcav06p1306.nxml--Gene_symbol
Caption: 2 shows the contingency table based on examining the intersection between the 2D and **3**  Genes whose silencing led to a no-projection phenotype in the 3D screen, grouped by the outcome of the 2D siRNA screenNo growth inhibition outcome in 2D/ no projection in 3D culture (5.1 %, 39 genes)ADRBK2ANGPT4ATRCDKN3CKMT1CKMT2CNKSR1DUSP1DUSP10DYRK1BEPHA1FLJ10761FLJ34389FUKMERTKMGC4796MGC5601PAGPDK3PDPK1PFTK1PIK3C2GPKN3PPP2CBPRKAA2PAK4PRKCNPRKCQPRPSAP1PTPRRSNRKSSTKSTK19STK31STK35STK36STYK1TEX14TNK1Growth inhibition outcome in 2D/ no projection in 3D culture (3.4 %, 26 genes)CDC42BPACDK6CDKN1BMYO3ANTRK3PAK6PANK4PAPSS1PCTK1PCTK3PFKPPGK2PHKG2PIP5K1APRKCEPRKD2PRKWNK4PTK6RAC1SGK2SPEC2SPHK1SPHK2STK25TPK1TXK
Genes (59): ANGPT4, ATR, CDC42BPA, CDC42SE2, CDK14, CDK16, CDK18, CDK6, CDKN1B, CDKN3, CKMT2, CNKSR1, DUSP1, DUSP10, DYRK1B, EPHA1, FCSK, GRK3, MERTK, MYO3A, NTRK3, PAK4, PAK6, PANK4, PAPSS1, PDK3, PDPK1, PFKP, PGK2, PHKG2, PIK3C2G, PIP5K1A, PKN3, PPP2CB, PRKAA2, PRKCE, PRKCQ, PRKD2, PRKD3, PRPSAP1, PTK6, PTPRR, RAC1, SGK2, SNRK, SPHK1, SPHK2, STK25, STK31, STK35, STK36, STYK1, TEX14, TNK1, TPK1, TSSK6, TXK, WHR1, WNK4
